Paper: PMC4236585
Source: Rummagene, which extracts columns of genes from supplementary tables. Genes are given as human symbols even where the study used another organism, and not in the table's order.

Column: main.nxml--Gene
Caption: respectively, thus, suggesting that rare coding variability in these genes may be well tolerated (**Table 3**)  Relative frequency of rare variants (rare variants for Kb of coding sequence) in late-onset AD (LOAD) cases and controls (CTRLS) in APP, PSEN1, PSEN2, MAPT, GRN, PRNPAPPPSEN1PSEN2MAPTGRNPRNP
Genes (6): APP, GRN, MAPT, PRNP, PSEN1, PSEN2
